Source: Rummagene, which extracts columns of genes from supplementary tables. Genes are given as human symbols even where the study used another organism, and not in the table's order.

Genes (80): ABHD8 ACOX2 ACSL1 AMOT AQP9 ASGR2 C1QB CD160 CD79A CDCP1 CDKN1C CENPO CFAP46 CFAP74 CLSTN3 CLU COA7 CREB5 CRYAB CTSD CXCR4 CYP1B1 CYSLTR2 DIRAS3 E2F5 FCER1A FGD2 FKBP6 FMO5 FRAT2 GABRB2 GASK1B GDF2 GZMK H2AC25 H3C11 HLA-DOB HMOX1 IER5 IGFBP1 JUP KLHL11 KLKB1 KRT32 MAP3K2 MFGE8 MS4A3 NFKBIA NOD2 NPPA OR51E2 PEBP1 POU2AF1 PRG3 QPCT RIOK2 RNF146 RPH3A RRP12 SCD SCN10A SERPINB2 SIGLEC9 SLC17A6 SLC2A1 SLC2A6 SLC9A1 SOCS7 SPON2 ST8SIA4 STAB1 TBC1D2 TCN2 TLR8 TNFRSF1A TRPC5 TUBA1A ZNF154 ZNF219 ZNF250
Column: 1471-2105-10-262-S1.xls-RA_Etanercept_Genes-Official_Symbol
Caption: and 35 genes up-regulated, comprising a set of 83 genes in total (additional files **1**)  Additional file 1List of 83 genes with significant expression changes during first week of therapy. The table provides diverse types of information for each gene, e.g. Entrez ID, official full name and the calculated MAID-scores  Click here for file

Genes (49): ACR ALB BGLAP CCL2 CD28 CD4 CD8A CRP CSF2 CXCL8 EPO HLA-A HLA-DRB1 HSPD1 ICAM1 IFNG IL10 IL15 IL17A IL18 IL1A IL1B IL1RN IL2 IL4 IL6 INS LYZ MAPK14 MMP1 MMP3 MMP9 NFKB1 PER1 PRL PTGS2 SELE SERPINA1 SOD1 TGFB1 TIMP1 TNF TNFRSF1A TNFRSF1B TNFRSF25 TNFSF11 TRAT1 VCAM1 VEGFA
Column: 1471-2105-10-262-S6.xls-RA_Top50_Genes-Official_Symbol
Caption: disease term "rheumatoid arthritis", 42 genes were measured in the Affymetrix dataset (additional file **6**)  Additional file 6List of the 50 most frequently mentioned genes in the context of RA. 42 of these genes were measured in the dataset and used to evaluate the performance of our modeling approach  Click here for file

Paper: PMC2757030
